Paper: PMC12494116
Source: Rummagene, which extracts columns of genes from supplementary tables. Genes are given as human symbols even where the study used another organism, and not in the table's order.

Column: OncolRes-33-66308-s006.xlsx-Sheet1-AKR1C2
Genes (97): GPX2 BNIP3 MGST3 ALB HMOX1 MBL2 FOXM1 NOS2 SPINK1 DHCR24 CAT OXSR1 PTGS2 PNKP SOD3 MSRA HPRT1 CCS LHPP STK25 HSP90AA1 KRT1 EPHX2 GPX4 SELENOP MB LPO FTH1 GCLC DUOX2 BAG2 DUSP1 PDLIM1 NQO1 MPV17 CYGB PRDX1 PREX1 GPX3 SELENOS NOX5 GSS SOD2 NCF2 NCOA7 TTN B2M OXR1 NCF1 DUOX1 ATOX1 APOE TXN RNF7 GPX6 MPO FHL2 TPO GSTP1 GLA TXNRD2 SRXN1 ALOX12 GSTZ1 RPLP0 SQSTM1 HSPA1A PRDX4 CYBB NUDT1 GCLM GSR PRNP PRDX2 PRDX5 GPX7 PRDX3 GPX5 MT3 SLC7A11 AOX1 UCP2 GTF2I SOD1 NOX4 CCL5 GPX1 EPX SIRT2 SCARA3 SFTPD PTGS1 TXNRD1 PRDX6 TRAPPC6A PXDN PTGR1

Column: OncolRes-33-66308-s007.xlsx-Sheet1-Gene_name
Genes (6): PRNP FOXM1 GPX3 AOX1 GAPDH SELENOP
